Source: Rummagene, which extracts columns of genes from supplementary tables. Genes are given as human symbols even where the study used another organism, and not in the table's order.

Genes (25): ACVR1B, ATM, BRAF, BRCA2, CDK12, CHEK2, CYLD, DNAJB1, EPHA5, FLT1, FOXA1, H3C10, KAT6A, KDR, KMT2C, LRP1B, MARK1, MUTYH, PTEN, RB1, SND1, STAG1, TP53, TPR, XDH
Column: v1.xml-Table_3-Anaplastic

Genes (34): ADGRB3, AKT1, AR, ASXL1, ATM, BRAF, BRCA2, CDK12, CHEK2, CYP2B6, EIF4A2, ETS1, FOXA1, GATA2, HRAS, LRP1, MAPK1, MSH6, MYD88, MYH11, NCOR1, PALB2, PIK3CA, PKP2, PTEN, RAD50, RB1, RNF43, RYR2, SPEN, SPOP, STAG1, TP53, TP63
Column: v1.xml-Table_3-Unnamed_6

Genes (7): ATM, BRCA2, CHEK2, HOXB13, MITF, MSH6, NBN
Column: v1.xml-Table_3-Unnamed_9

Paper: PMC9595034
